Paper: PMC5002170
Source: Rummagene, which extracts columns of genes from supplementary tables. Genes are given as human symbols even where the study used another organism, and not in the table's order.

Column: 13046_2016_Article_403.nxml--Unnamed_0
Caption: genes were associated with DFS and/or OS (Table 2); among those, low expression of ACSM**3**  Multivariate analysis of prognosis of 157 HCC patients in a TCGA cohort using Cox proportional hazard modelLowerCRHBPDNASE1L3FCN2INTS8LCATMARCOMT1XPAMR1VIPR1Stage (I/II–III)PT (1–2/3–4)Residual (R0/R1–2)Tumour status (free/with)Vital status (dead/alive)AgeGender
Genes (11): ACSM3, CRHBP, CXCL14, DNASE1L3, FCN2, INTS8, LCAT, MARCO, MT1X, PAMR1, VIPR1
